Paper: PMC8329233 (part 2 of 4)
Gene lists read by software from the paper's tables and supplementary files (Rummagene). Names were converted to human gene symbols, whatever the organism studied; row order is not kept.

Column: 41598_2021_95122_MOESM2_ESM.xlsx-Astrocytes-gene
Caption: Supplementary Information 2
Genes (103): CHPF, PYCR2, SAT1, HES1, FXYD1, DNER, JUN, METRN, HEPN1, FABP7, NGFR, GLUL, CD99, VIM, SERPINA5, CRYAB, WIF1, MGST1, ANXA1, PTN, ID4, CLU, GSN, MT2A, LGALS1, CEBPD, S100A1, TRH, GFAP, ATP6V0E1, ANGPTL1, NDP, PRDX6, RHOC, LAPTM4A, IGFBP2, GPX3, RASD1, MT1X, FCGRT, SOX2, MT1E, AKAP12, CD44, CYSTM1, SERPINE2, B2M, NDRG2, CD9, DUSP1, DDIT4, IGFBP5, HLA-C, SPARC, NUPR1, S100A13, S100A6, SCG3, TSC22D4, VWA1, SLC1A3, PTGDS, RASSF4, SERPINB6, SOD3, MT1M, ADI1, GYPC, PSAP, SRI, MT3, NTRK2, CDC42EP4, RHOB, TMSB10, IGFBP7, AQP4, TUBA1A, MT1G, IFITM3, CBR1, SCRG1, COL9A3, PRXL2A, TIMP1, BAALC, ADM, HLA-B, S100A10, LGI4, CAV2, GADD45B, CST3, PCDH9, SPARCL1, CAV1, PON2, SLC22A17, SERPING1, CEBPB, ATP1A2, TUBB2B, HLA-A

Column: 41598_2021_95122_MOESM2_ESM.xlsx-Bipolar-gene
Caption: Supplementary Information 2
Genes (50): EFR3A, MT-ND2, CCNI, SLC38A1, TMEM215, ATP1A3, GNG13, PRMT1, MAP7, TRPM1, VAMP2, SYP, CAMK2B, IGF1, MT-ND4, CA10, SERPINI1, TERF2IP, ITM2C, CLTB, HPCA, IGSF21, CALM1, STMN1, AANAT, TMSB4X, SNCB, ATP2B1, MT-ND1, RAB3A, DBP, MAP4, VDAC1, LRTM1, CPLX3, ATP6V1G2, LUC7L3, CABP5, SPCS1, PCP4, MT-CYB, USP11, SNAP25, SYT1, NME1, APLP1, CADPS, CHN2, RGS16, TAX1BP1

Column: 41598_2021_95122_MOESM2_ESM.xlsx-Cone-gene
Caption: Supplementary Information 2
Genes (103): UQCC2, LRATD2, PGP, ADIPOR1, UQCRH, CDHR1, MYL6, ZNRF1, CHCHD10, DZIP3, MPPED2, DHRS7, MAP2, ACTC1, GNB3, NEDD4L, CNGB3, SIX6, RAB41, PDE6H, NME1, COXFA4, MEGF9, AKAP9, PPA1, RS1, SLC24A2, ECI1, MRPL14, MPP4, PARP1, ATP5MC1, TULP1, ANKRD33B, GUK1, TTR, MT-CO2, CKB, PRXL2A, PLEKHB1, TLCD3B, GUCA1B, MGST3, COX14, RABL3, KCNV2, IMPG2, YBX1, PLAAT1, LBH, UQCRQ, SMTN, PLA2G5, NDUFB2, LYPLA1, GNGT2, MYL4, RTBDN, AK2, PEX5L, GUCA1A, CPLX4, RXRG, BAG1, NDUFV2, COTL1, FSD1L, PCBP4, DHRS11, SLC44A1, CALB1, COX6A1, GUCA1C, CHRNA3, COX5A, MAP1B, GNAT2, SERPINF1, TMEM14B, OPN1LW, TAFA3, UQCR10, PDC, SLC6A6, CC2D2A, CREG1, UBAP1L, MAP6, H2AC25, DPYSL3, DDX10, STRADB, STK24, DPCD, ARR3, DCAF1, MATN2, SEPTIN4, RIIAD1, P3H3, FRMD3, MLXIP, GRK7

Column: 41598_2021_95122_MOESM2_ESM.xlsx-Endothelium-gene
Caption: Supplementary Information 2
Genes (249): ARHGAP29, IFI16, TPM1, TCIM, GIMAP7, JAM2, CRIP2, JUNB, TSC22D1, KLF6, CDC37, UPP1, IFI6, RHOC, CMTM8, SOD2, RAMP2, CFH, CLIC1, BCAM, STC1, S100A11, SOX18, HLA-E, MYL12A, ARL4A, FAM107A, KLF4, MGST2, SLCO4A1, RHOB, HLA-DPA1, SDCBP, IFITM1, EMP1, RPS4X, SPARCL1, PNP, C1orf54, RPS23, PPFIBP1, DEPP1, NPDC1, RAB13, ANXA2, SLC2A1, ARPC1B, MYH9, SPARC, YWHAH, EMCN, TPM3, TMEM123, CYBA, PRXL2A, RALB, PPP1R15A, RNASE1, NR4A1, KLF2, CLEC14A, RPS2, ENG, SAT1, B2M, EEF1D, FLOT1, GIMAP4, CDKN1A, BHLHE40, PDLIM1, SRGN, TAGLN2, SOX17, CCDC85B, SLC7A5, EGFL7, TMSB10, SEC14L1, ITIH5, CAV2, FKBP1A, GNAI2, MCL1, EMP2, VWF, LMNA, CAVIN2, S100A16, NOTCH4, HLA-C, ZFP36, MSN, BST2, CARHSP1, YBX3, EPAS1, ITM2A, CFDP1, RPS18, VAMP5, IFITM3, PERP, CD99, SERF2, BSG, TCF4, HLA-DRB1, RPGR, PPP1R14A, RHOA, SPTBN1, HLA-DQB1, ID1, ICAM2, HLA-B, HLA-A, PON2, ADIRF, FOSL2, CLDN5, MECOM, IFI27, TSPAN14, SOCS3, ID3, ADM, FLT1, SPRY1, RGCC, S100A6, POMP, ADAMTS1, MT2A, HEG1, EFNA1, STOM, MYCT1, MGLL, ANGPT2, GALNT18, HYAL2, LY6E, CYP1B1, SLC2A3, TM4SF1, CDA, IFITM2, LPAR6, SWAP70, TSC22D3, JUN, NECTIN2, PLLP, LGALS3, ESAM, NFKBIA, MYL12B, PLK2, LMO2, DUSP23, CYB5R3, CD59, GPX1, HLA-DRB5, S100A13, RPS8, ISG15, ABCB1, RAMP3, S100A10, GSN, TIMP3, PARVB, FXYD5, UBC, NAMPT, TACC1, GADD45B, RAC1, RPS6, CYSTM1, WASF2, RPL10, ARHGDIB, IGFBP7, HOPX, LSR, TGM2, APOLD1, CLEC2B, PECAM1, EGR1, VSIR, DUSP5, CD34, ACTN4, ACVRL1, PRSS23, ABCG2, SRARP, TM4SF18, ANXA3, PLSCR1, RPS28, TPM4, PSMB8, PODXL, PTTG1IP, PFN1, SPOCK2, TMEM88, ITGB1, IL32, CCN2, PALMD, TJP1, TMEM204, KCTD12, RPS19, A2M, MIDN, ETS2, JUND, HERPUD1, S1PR1, SH3BGRL3, PLPP1, PSMB9, ADGRF5, CFLAR, REEP3, TPT1, TMSB4X, PLAT, NHERF2, NRN1, NEDD9, SLC3A2, CAVIN1, CD74, SERTAD1, GNG11, RPS27L, CTNNB1, ACTB, INSR, ADGRL4, TINAGL1

Column: 41598_2021_95122_MOESM2_ESM.xlsx-Ganglion-gene
Caption: Supplementary Information 2
Genes (65): GNAS, SNAP25, RTN1, HSP90AB1, NRN1, SNRPN, TUBA1B, ALDOA, PVALB, ACOT7, PCSK1N, CALM3, RTN3, MT-CO1, TAGLN3, KIF21A, ALDOC, NEFM, MDH1, VSNL1, TUBB2A, GOT1, NEFL, RAB3A, GABARAPL1, MIF, PCP4, MGST3, NDRG4, STMN3, MAP1B, VDAC1, YWHAB, EIF4A2, MT-CO2, TMSB10, TUBB, MAP1LC3B, KLC1, ATP1B1, DSTN, MAP4, PRPH, EEF2, PGK1, LGALS1, UCHL1, DYNLT3, CEND1, BNIP3, HSPA8, MAP1A, PPIA, TRAPPC1, MLLT11, FABP3, TUBA1A, YWHAH, STMN2, LDHB, CPLX1, MT-CO3, HINT1, SNCG, PRDX5

Column: 41598_2021_95122_MOESM2_ESM.xlsx-Horizontal-gene
Caption: Supplementary Information 2
Genes (100): LPL, NRSN1, ALDOA, TCERG1L, ASMTL, AKR1B1, ATP1B1, SNRPN, NT5C3B, STMN4, CACNG3, ZNF385D, SLC16A3, MAP1A, CXXC5, PAX6, ANK2, SEPTIN4, YWHAB, NDRG4, PGK1, GNAS, PKM, B4GAT1, CELF4, UCHL1, H1-10, MTCH1, SDHA, HTRA1, TUBB2A, CABP1, PDHB, HPCAL1, VDAC1, MTUS1, BASP1, GRIA4, SQLE, FEZ1, KIF3A, STMN2, MACROH2A1, CNTNAP2, CALB1, FAIM2, TNR, VAT1L, RETREG1, GAS6, PPP2R5E, GPI, SEPTIN7, GDI2, SESTD1, PCDH11Y, NDRG1, C1QL1, MAGED2, ZEB2, EEF1A2, JPH4, ONECUT2, SYNPR, SLC4A3, ONECUT1, TUBB2B, ACSL3, TMOD1, MGARP, YWHAQ, NRIP3, ATP6V1F, SYBU, BNIP3, SOSTDC1, ALDOC, B3GAT2, TPM3, PTN, APLP1, RORB, SLC22A17, SIX3, TFAP2B, PCSK1N, A2M, CKB, RTN1, PVALB, HK1, P4HTM, TAGLN3, CDC42EP4, CTSF, PAK5, TBC1D16, GAPDH, LNP1, PROX1

Column: 41598_2021_95122_MOESM2_ESM.xlsx-Microglia-gene
Caption: Supplementary Information 2
Genes (128): TPT1, RPL26, NPC2, FCER1G, SRGN, RGS10, ACTB, CCL3L3, RPL18A, KLF6, RPL39, HLA-DMB, PABPC1, C1QB, ZFP36, AIF1, RPL27, HLA-DQA1, HLA-DRA, LGALS1, TREM2, RHOA, RPS15A, S100A11, PSAP, VAMP8, C1QC, RPS8, RPL19, CEBPD, RPL10A, B2M, RPS2, RPL30, RPL23, HLA-B, GPR183, ZFP36L1, RPS10, HLA-C, TYMP, HCST, LYZ, COTL1, HLA-DQA2, CST3, HLA-DMA, RNASET2, SEC11A, RPL34, RPS23, ARHGDIB, SAT1, HAMP, CXCL16, C1QA, HLA-DPA1, FTL, RPL37, RPS18, RPL13, LST1, SERF2, PFN1, CXCR4, MS4A6A, SGK1, AKR1B1, ARPC3, FCGR2A, GPX1, RAC1, RPS20, MS4A7, ITGB2, CD37, CTSS, RPL10, FCGRT, CEBPB, TMSB10, HLA-E, HLA-DRB5, RPS14, RPL36A, TMSB4X, RPL29, RPL31, EEF1B2, EEF1D, CD68, FXYD5, FCGR3A, UBA52, LAPTM5, RPL23A, RPS29, RPS4X, HERPUD1, CD14, CLIC1, HLA-DPB1, TYROBP, TSPO, APOC1, HLA-A, HLA-DQB1, SPP1, RPLP2, CTSB, RPS12, CD74, YWHAH, RPS27, RPS21, RPL12, HLA-DRB1, RPL5, SERPINA1, ALOX5AP, FCGR1A, SLC11A1, CYBA, RPS19, C1orf162, RGS1, CCL3, SDCBP

Column: 41598_2021_95122_MOESM2_ESM.xlsx-Muller-gene
Caption: Supplementary Information 2
Genes (130): S100A13, QDPR, ID2, RPL7, RDH11, SELENOP, CP, ACTG1, VIM, EEF1D, TMEM258, SLC2A1, PAX6, CNN3, TRDN, PRSS35, RPL37, PTGDS, SLC1A3, LIX1, DAPL1, ATP1A1, GPM6B, F3, ADIRF, NUPR1, JUNB, PPA1, ANXA5, ACTB, COMMD6, GATB, RASD1, ABHD12B, SAT1, RLBP1, RPL30, NNAT, MT1M, IER2, TF, PFN2, FXYD1, SOX2, MYL9, ASPH, CD9, FABP7, S100A1, LGALS1, CSRP2, JUN, ZFP36, APP, MT1X, OAF, NDRG2, PRDX6, DKK3, EGR1, RGR, TECR, RTN4, GADD45B, SEC11C, HES1, ID3, LAPTM4A, LGALS3, SRP9, GPX3, SNX3, STAC2, ASAH1, CRABP1, AKAP12, CRYM, GPR37, MT2A, SPP1, CDC42EP4, MT3, NPC2, TSC22D4, RARRES2, GLUL, DDIT4, FXYD3, RHOC, TUBB2B, WIF1, RCN1, CA2, DBI, SNX10, ATP6V0E1, MARCKSL1, LITAF, GNG5, PTN, RPLP2, CLU, TTYH1, ENO1, COXFA4L2, NUDT4, ID4, NENF, FRZB, CCN1, GOLIM4, GPM6A, APOE, BASP1, FOS, MT1E, DSTN, MGARP, FTH1, ALDH9A1, CRYAB, RHEB, CEBPD, ESPN, MT1F, MT1G, IFITM3, BTG2, DUSP1, PCSK2

Column: 41598_2021_95122_MOESM2_ESM.xlsx-Rod-gene
Caption: Supplementary Information 2
Genes (79): RBP3, FAM161A, CNGB1, DAXX, SAG, UNC119, YBX1, MFGE8, RPLP0, GNAT1, GNB1, CADM2, ENO2, GPR137B, GNB3, NTM, EPB41L2, RTBDN, NRL, GNGT1, CNGA1, ATF4, AIPL1, DTNBP1, EXOC6, ADD1, ARL4D, HPRT1, NR2E3, HNRNPF, DEFB119, RDH8, RHO, HSP90AA1, TULP1, HMGB2, CLUL1, RS1, SELENOK, PRPH2, IMPG1, CPLX4, HMGN1, RCVRN, GET1, PDC, YBX3, PRDX1, SEPTIN4, GUCA1A, DDC, RPL26, RIMS2, ELOVL4, REEP6, MPP4, HSPA1A, MCUR1, ALDOC, ROM1, AKAP9, PDE6G, PPP2R2B, KCNV2, PCBP4, RDH12, PLEKHB1, FAIM, LAPTM4B, TTC39C, PDE6A, PRCD, AHI1, CRX, TUBA1B, NEUROD1, MAP1B, CHCHD10, RP1

Column: 41598_2021_95122_MOESM2_ESM.xlsx-Pericytes-gene
Caption: Supplementary Information 2
Genes (110): COL6A2, LHFPL6, BCAM, EPS8, EFHD1, LGALS1, COL18A1, TPM2, HLA-A, RAC1, CD9, SRGN, PPP1R14A, ARPC1A, ATP6V0E1, CEBPD, GJA4, TIMP1, CD151, HIGD1B, CPM, FILIP1L, CPE, NBL1, CD99, SELENOM, TPPP3, TMSB4X, CNN3, LAPTM4A, GSN, HSPB1, SPARC, ITGB1, AXL, TSC22D1, A2M, RHOA, BGN, ANXA5, TAGLN, SERPING1, SMIM3, JUN, GNG11, HLA-B, COX4I2, DSTN, SERF2, CAV1, NDRG2, CD59, CEBPB, MYL9, FBLN1, ATP1B3, CYSTM1, TPM1, NR2F2, IFITM3, ACTA2, PRKAR1A, CST3, CAV2, H2AJ, PDGFRB, JUNB, RHOC, SPARCL1, TMEM50A, MGLL, CYB5R3, RGS5, CD63, IGFBP4, B2M, COXFA4L2, TSC22D3, IGFBP7, SH3BGRL, ARHGAP29, IFITM2, MGP, MFGE8, RHOB, TACC1, TMSB10, HLA-C, MYL12A, PTMA, ADIRF, ACTB, PPP1R15A, CLIC1, HES4, C11orf96, ZFP36, COX7A1, ARHGDIB, TIMP3, IGFBP2, SOD3, CALD1, RPS27L, PKIG, LMNA, TXNIP, EGR1, PFN1, FOS

Column: 41598_2021_95122_MOESM9_ESM.xlsx-Macula_Early_vs_Normal-gene
Caption: Supplementary Information 9
Genes (19): AGER, MYCN, LCNL1, COL4A3, LYPD1, CROCC, CHSY3, MME, MATCAP1, COL7A1, RAB41, LENG8, SLFN13, SNCAIP, TARBP1, GOLGA8A, AP1G2, MST1, ZMYND19

Column: 41598_2021_95122_MOESM9_ESM.xlsx-Periphery_Early_vs_Normal-gene
Caption: Supplementary Information 9
Genes (147): DES, FASTK, MATCAP1, KMT5A, D2HGDH, LRRC74B, SNRNP70, SFSWAP, TRMU, PDIA2, TSNAXIP1, BRICD5, GLP1R, TRPV1, RHD, ENGASE, SRSF5, RHBDD3, PUS1, TGM1, PAN2, EMC9, SLC25A42, LCNL1, OSBPL7, CCDC78, ACAP3, CCER2, MYO15B, ELMO3, RBP5, RHBDL1, GOLGA8A, DFFB, UBXN11, RPS6KL1, PKD1, DNAAF1, LMBR1L, CREBZF, SPPL2B, RAB41, TEKTIP1, CACNA2D4, MC1R, CAPN10, CFAP119, ULK3, SPMIP4, LUC7L3, PIDD1, TRIM24, MYO19, CRH, CLK3, DPP7, APBB2, DRC4, RHPN1, NEIL1, EDARADD, PCSK7, KAT2A, CHTF18, GOLGA8N, CAPS, GCNT2, CES4A, PPP1R16A, SLC66A2, MMAA, NAA40, RPL39, LENG8, ZGLP1, CENATAC, KLHL17, H4C14, LTB4R, ZMYND19, KMT5C, C21orf58, PNCK, S100A11, CCDC154, LIME1, FAM227A, FHIT, RPL23A, SPTBN5, CD163L1, CDC42EP3, NPIPB15, NOXA1, SH2B1, CSAD, RAB26, PABPN1, SGSM2, C1orf159, TNFRSF25, PGAP2, AZGP1, EME2, ADCK5, MRI1, IFT20, CARD9, ADGRL4, EXD3, CCNO, TMEM80, ZNF276, ARGLU1, MAPK11, ACTG2, HSF4, RHOT2, CYB561A3, APBA3, MAN2C1, RGS11, SLC2A11, INO80C, CORO6, LYSMD4, MIB2, WDR90, CDK10, SRPK3, FAM107A, COL9A1, BAIAP2L2, CCDC157, SCNN1D, TUBGCP6, SLC19A3, MAU2, AP1G2, MAMDC4, MST1, IZUMO4, IDUA, CCDC57, CEP164, DUS1L, COL16A1

Column: 41598_2021_95122_MOESM9_ESM.xlsx-Periphery_Late_vs_Normal-gene
Caption: Supplementary Information 9
Genes (1135): RHBDL1, CABP2, CALCRL, ACTR3, NCS1, EOLA2, LRRC37B, MLLT11, PPARG, MLPH, YJU2B, SH2B1, DNAAF1, RAB31, PRADC1, CCDC157, CDH6, REPIN1, NPY5R, PAM, CAMSAP2, MYOT, CSNK1G3, TMEM266, FMO4, LANCL3, PPCDC, STX3, BDNF, CHRNB3, SLC25A29, PLEK, CCDC57, FAM107A, DBF4B, MSTO1, LUZP1, KLF4, FAM43A, RAC1, ARPC5, PIEZO2, CYP2D6, MYADM, CXCR2, PNPT1, DHRS11, SYT11, HAS2, AHNAK2, IRAK3, SPATA7, IRAG1, C21orf58, NLN, CLEC4D, CD302, SRSF5, TMEM134, FMNL2, TBX15, HPGDS, VCAN, KIAA0040, MAPK11, GIMAP5, DCT, PKHD1, SPPL2B, HSPA2, SYNC, SLAMF8, GSKIP, GJA5, PODN, SACS, INAFM1, FOXF2, SLC9A9, NPNT, FBXO10, ACTA1, SQLE, UNC13D, ST14, GAPT, STK32A, ATP4A, DIP2A, SCN1A, SRPX2, TGFBR3, SEMA3D, GCNT1, SYNPO2, C1QTNF1, C3orf70, ACBD4, NACC2, TMEM150C, ADCK5, PPP2R3A, IGFBP2, BRICD5, GPR85, GPR161, HAPLN3, PIK3CD, TEKTIP1, P2RY12, DDC, H2AC12, NAT9, RPL39, SMCO3, ITPRIPL2, NEXN, BLM, ARPC4, CENATAC, FAM227A, SUSD2, SLC2A6, HPS4, FMOD, HDC, OGFRL1, MYL1, CCDC154, PRPF39, NRG1, EME2, PALM2AKAP2, CCDC68, C1QTNF2, MARCHF11, USP31, GM2A, APBA3, STEAP2, HSF4, QPCTL, HRH1, C1S, GABRE, FKBP9, CREBZF, EVL, ATP2C2, ZC3HAV1, OLFML1, FNBP4, ZPBP, CPED1, CLEC14A, HMCN2, ETV2, TMEM151B, PGAP4, FAM227B, TXNIP, COL1A1, ZFAND2A, PPP1R16A, SLCO4C1, DCST2, TMEM229A, LAMB1, DLEU7, UGT3A2, MBNL3, FILIP1, STEAP1, PUS1, EMILIN1, CCDC50, IGFBP3, U2AF1L4, TMEM44, COL6A2, FGF12, LIME1, COL9A1, OFD1, S100A4, LGALS4, MTCL1, PRG4, C1orf159, LTB4R, SGSM2, MYH3, ROBO2, RPS7, CNN1, P2RX7, CAP2, ADAMTS2, NRAS, NRL, LCA5L, CYP4Z1, CHMP6, WDR13, FBLN2, GDF6, SNX16, C2, UGT8, HECW2, DTNBP1, ARHGAP25, PITPNM3, IFT27, HSD17B11, PARP16, LAPTM5, SLAMF6, LPAR1, FRK, CD36, ADGRL2, SFSWAP, ANGPT1, NRROS, IKZF3, DHCR24, TSPAN19, CAST, EDNRA, ANG, ATP6V1B1, KCNT2, SEMA7A, AR, SAMD9, PTGIS, CRHBP, TMEM119, ENGASE, GATA2, DRAXIN, CYP4X1, CYB561A3, FLT4, KCNK12, PRUNE2, ABCG2, SPDYE16, GMDS, IL22RA1, PRRG1, S100A11, ECM2, CPS1, CD207, MLANA, IZUMO4, SH3BGRL3, FCGR3A, ST8SIA1, HMCN1, KCNA2, PIDD1, TBC1D8B, NAT1, C19orf25, ZNF679, MAU2, ZFR2, MAN2C1, ST7, MZF1, GIPR, DTX3, NSMAF, APBB2, TSSC4, DNAH9, CTHRC1, ABCA5, IRS1, GIMAP1, ZBTB7C, SUGP2, CYP4B1, OSMR, FBLN1, FMO1, PYHIN1, ABRA, TNXB, PRKG2, CTDSPL, CEP164, HMGN1, NEFH, COL5A3, IGFBP7, RBMS3, CDK5RAP3, LEPROT, PEAR1, PLAC8, NPHP4, MMRN1, IL1RAP, GIMAP2, TRAF3IP3, ITGAL, ACADL, PRLR, ARAP2, FAM219B, CFD, ZEB2, TNFSF15, TLR4, MB21D2, STK11IP, SLC6A17, OVCH2, DFFB, ZNF433, MGST2, ENDOD1, IL1RN, SPMIP4, MAN1C1, LLGL2, DYSF, QRFPR, CYTH1, GINS2, DSCC1, C22orf23, MST1, TMEM43, SSPN, PTHLH, CTSB, DAPP1, GIMAP7, PLXND1, CHFR, TBC1D10A, PCDH9, TMEM140, CUEDC1, TSLIG3A, TIMP4, OLFML2B, COPZ1, PLA2G4A, ENPP1, SPAG5, NUAK1, GCNT2, ARHGEF16, GLMP, MATCAP1, TRIM11, SCML1, AQP1, SLC22A3, TNFSF10, CCL4, RBMS1, PGAP2, RIBC1, PDE4C, TYR, FCRL5, RAB26, MRGPRF, MEOX2, EDA, GAS2L3, HTR2B, GGT5, LENG8, LRRIQ1, MRGPRE, PID1, PARP14, PHYHD1, KATNIP, DSE, GBP3, PAQR8, FGF10, DMTN, DRP2, APOL3, ZMYND19, AHR, ACAT2, PURA, AQP7, KCNJ16, TLR8, ANGPTL5, PPM1N, LY6E, PPIP5K1, CYTL1, PTGFRN, ARHGAP20, NRTN, C1orf185, FZD1, ATAD2, RAD51AP1, TPRX1, FN1, HPGD, SCNN1D, BGN, CMKLR1, DDIT4L, ANKRD65, CLDND2, SELL, RHBDD3, SH3RF1, CSF1, KLHL17, PKMYT1, MSX2, LACC1, ADCY3, FGD3, TFEC, FMO2, PEX14, PHF24, ZNHIT6, PTH1R, XRRA1, DTX3L, PKD1, ST8SIA4, FAM114A1, SNX7, PDK4, CLK2, PARP10, MCOLN3, TLR2, PWWP3B, NEURL1B, HECA, ZACN, MMACHC, CROCC, BEAN1, SAMD11, ILKAP, FABP3, SLC43A3, C3orf80, OLFML3, NEFM, RUNX3, COL14A1, CNBD1, PRICKLE1, TFAP2D, TGFBR1, NOXO1, ACAP3, FHL3, ALDH1L2, ZNF587, CHRM3, C6orf89, AKR1B10, PPP1R14A, PLK2, SWI5, CD8A, FGD5, WDR90, GPX8, TRIM13, PRRG4, PDE6B, CYTIP, FBXO40, OPN3, KCNJ15, SCARA5, SPARCL1, RND3, CCR1, IGDCC3, SCRN2, IRX2, NUDT3, DES, GHR, CYTH2, WSB1, IHH, EPDR1, PLLP, STARD13, ARHGAP31, CHTF18, ALDH1B1, STMN2, FOXC2, ANXA9, PAG1, CLDN11, ADGRL4, ADD2, ELMO3, RASSF5, KCNQ3, SLC25A43, LRRC8C, CYBRD1, KYNU, COLGALT2, RIGI, TGFBI, EFHD1, GGA2, HLX, EBF1, CD209, GPRC5B, ATF4, ST6GAL1, P2RY14, LMO3, CPNE9, TXLNB, ARHGEF3, NR2F2, TUBB2A, ITGB3, HCAR1, MBP, TUBGCP6, LY9, PALM3, GIMAP4, LPL, GCOM1, SH3D19, NLRP14, VMAC, ADGRF5, MYOC, CD200R1, CCDC73, LGI2, XRCC3, FUT3, MAP1LC3C, DOCK2, OSR2, MTCP1, MAP1A, KCNS2, LRRTM2, PERM1, PRCD, STX2, DEGS1, H3C11, RPL23A, IRX3, ZNF276, DNASE1L2, ELMO1, LPP, PIK3CG, FGL2, C1QA, AIPL1, CYRIA, MOV10L1, CAPN10, MOK, ITGA2B, RPGRIP1, CHLSN, NOXRED1, PKDCC, GTF3C6, TNFRSF21, DHDH, PTCHD4, FCGR2A, ELAPOR2, FBLIM1, TIFA, ADPRM, TLR1, CARD16, JAK1, HTR1B, EXD3, TMEM175, DDIT3, CSRP1, GNB4, RASL11B, COL6A3, ANXA2, IBSP, CCDC78, SGCD, ACTG2, LAMA4, ESM1, UCHL1, ODAD1, ANKS3, KLF5, CYP3A5, C1orf35, ARGLU1, KCTD20, TRIM6, HBZ, PON2, PIGL, FAM162B, TMEM64, TMEM154, RBM24, SPSB2, GASK1B, SEMA3G, STAB1, WNT5A, THPO, POLR3E, ADGRG6, LAMC1, OMD, FST, TNFRSF11B, TTC39B, MAGED4, KCNQ5, TFDP1, ENG, TSPAN1, ANKRD40, LRRC3B, ZNF541, NANS, BROX, PRPH, FBXW9, PENK, APBA1, SMDT1, S100A10, PAQR7, QTMAN, IPCEF1, C1QC, IQCH, R3HCC1, LYSMD4, VEGFC, PSMC3IP, TIPE3, GGH, RGS5, C6orf132, UBXN11, MEDAG, DAAM2, CLK3, PTPRC, ZNF69, MYO15B, AOX1, RERG, ANPEP, ZNF875, LY96, SLC16A7, SYT2, LTBP1, KLF7, PKN3, ANKRD34C, CD58, UPF3A, E2F7, SPTA1, COL13A1, STK17B, IGFL2, SGCA, EBF2, ZNF738, LNX1, NFE2L3, BCL11B, IKBKE, SLC25A42, SNAI2, CACNA2D4, RBPMS, MMP23B, DUS1L, COL15A1, H2AC25, AHNAK, TSPEAR, GAPDHS, PRL, FPR3, MRAP2, CHCHD6, ZNF584, GBP1, ACKR4, EXOC3L2, TRAF5, ENOSF1, BOLA2, DEF8, FAM89B, VRK3, METTL23, AKTIP, ITGA1, TACC1, ANAPC2, RGS7BP, OSBPL7, ACKR3, PDZRN3, CCDC24, MAMDC4, MATN4, TAP2, DRC3, MYOZ3, ZNF83, DOK2, RCAN2, AHRR, RAB32, SFI1, HHIP, GNAI1, ZNF839, ROM1, FMO5, UNC119, TMEM45A, LDLRAD3, CDHR2, STING1, CERS6, KNCN, FYN, ZNF704, CFAP119, KIF3C, WDR93, AKAP19, GLRX, CTSO, CRH, MICB, TRMU, MTHFD2, CALD1, GOLGA8A, PDGFRA, PCBP4, ZP1, SNRNP70, SLC2A11, TLR5, KCNJ3, KLF8, THEMIS, UBAP1L, KCTD21, C8orf34, SLC66A2, NMNAT2, PCDH12, WDR20, PRRX2, KCTD15, TBX18, NOTCH4, CCN5, FOLR2, IFI16, METTL22, SERPINE2, BAIAP2L2, LHFPL5, APOB, PLCH2, RAP2B, C11orf96, PRKAG2, SNX9, CPLX1, RAB3D, TRIM2, SAXO4, CCS, CLEC3B, NR2C1, CCDC71L, IMPDH1, NIBAN1, SNRPA1, SLC39A5, MYL10, CCR2, F2R, ETS1, MIIP, C1QB, KMT5C, AQP9, PNCK, PTPN3, PUSL1, INSC, ENTPD3, AMACR, SHE, FABP4, RASL11A, TMSB10, MYOZ2, CDPF1, GPR152, NOD1, LIMK1, MYZAP, UBE2E2, HPSE, ARSG, CYB5R2, FOXL2, SVEP1, GPR63, WDR38, GUK1, PCSK4, RHOT2, FAM90A26, DPP7, RHBDL3, DUOX1, LAS1L, RGPD1, CD53, RASSF7, GIMAP6, DDAH1, DYRK4, BCL10, PAQR4, ZMAT3, CDK10, THBS2, GYPE, OXLD1, XIRP2, TMEM107, FIBIN, NME3, CLEC4F, MARCKS, CCNO, SNX22, KLK10, FAM43B, ATP13A2, MIEF2, EZH1, UQCC4, MDFI, OSBP2, TPSB2, TMEM120B, TRPV1, SOD3, CA4, TSNAXIP1, TMEM97, PAN2, XAF1, HTATIP2, JPH2, MME, NIPA1, NLRC4, FHL5, ARRDC1, KLHL30, ADRB2, ALPK1, QTRT1, ZNF558, F5, TBX1, METTL17, DLC1, RAD9A, LRRC63, SCTR, NOTO, CD69, MYO19, NR2E3, PIWIL1, PLPP1, GPAT3, ALDH1A1, ENDOV, CLEC6A, LMBR1L, TUBB, CBR3, LYVE1, NOXA1, IKZF1, PCDH7, RGS11, PCSK7, PCDHA7, RSPO3, HYAL3, SLPI, RCSD1, DNASE1L3, POU4F2, RHOA, TMEM65, AMDHD2, ANXA1, PLAGL1, CACHD1, CYYR1, FNBP1, RHPN1, H3-3B, MYC, TMEM138, B3GNT8, IFIH1, KLB, HTRA3, NPR3, AP1G2, HDDC3, RAP2A, PTGES, MLLT3, BBS4, TSNARE1, SHOX2, PDIA2, QKI, UTRN, ISLR2, HSD11B1, TGFB1I1, CLMB, QTGAL, H4C14, CDK15, DSEL, ANGPTL7, LTF, KLRB1, SP100, PTPRU, AGFG2, CD274, VAX2, MYO9B, DPYSL2, CSTA, SHH, AKT2, RPL8, TIPE2, HS3ST5, PABIR3, MR1, WNT9A, CFAP99, YWHAH, SLC19A3, LCP2, DDX55, PDE5A, RASEF, CFAP53, TPBG, MFSD6, ZSCAN18, LYNX1, MYOCD, FOXN3, GRK1, BCAP29, PNKP, MPZL1, C7, MARCHF9, CLSTN2, IFT20, PLEKHA2, RBP5, ASB14, ENC1, PTX3, JAKMIP2, CCN2, DNHD1, INPP5D, MMAA, GDF7, LGI3, ATP6V1C2, DAB2, TNFAIP8, TAL1, SOX13, CALU, EMP2, MAN1A1, BATF2, ST3GAL6, CARD6, ULK3, GCLM, LRRFIP1, HORMAD2, TMEM51, SLC66A3, MIB2, LAX1, GPSM3, GNG10, SERTAD4, PDGFRB, NLRX1, DCLRE1B, KCTD12, NOMO3, UGP2, SPAG17, SUSD5, IL1B, GALNT15, INO80C, CES4A, ATP8B2, ANTXR2, CD109, CALHM2, GCNT4, C16orf86, SLFN13, ANKRD33, HS6ST3, CRADD, IER5, ANKRD50, OR2W3, HPDL, C10orf90, TP63, FHDC1, ZNF274, NPY1R, RPS6KL1, TNFRSF10A, H2BC11, GPR20, SPTBN5, HPX, NEIL1, CDCP1, FCER1G, TMEM144, PLAT, NRP2, COL12A1, TASL, CD34, SCAMP5, IRX1, OCIAD2, FAT4, DCDC2C, ZNF436, GNAQ, IRF4, IFI44, MOB3C, VASH1, GIMAP8, CCDC69, EMC9, PTGER4, KANK4, GLB1L2, MCTP1, NMI, RBFA, FOXL1, GBP2, KMT5A, EYA1, SLC38A2, EID2B, FAM110B, EDARADD, GBGT1

Column: 41598_2021_95122_MOESM9_ESM.xlsx-Macula_AMD_progression_genes-gene
Caption: Supplementary Information 9
Genes (15): TARBP1, MME, GOLGA8A, MATCAP1, ZMYND19, LENG8, MST1, SLFN13, LCNL1, RAB41, SNCAIP, CROCC, CHSY3, COL7A1, COL4A3

Column: 41598_2021_95122_MOESM9_ESM.xlsx-Periphery_AMD_progression_genes-gene
Caption: Supplementary Information 9
Genes (71): ADCK5, PGAP2, RAB26, RHBDD3, SPPL2B, RGS11, RHOT2, ADGRL4, IFT20, ELMO3, ENGASE, EMC9, CES4A, CFAP119, EDARADD, IZUMO4, LTB4R, DES, ZNF276, CYB561A3, WDR90, CACNA2D4, CCDC57, SPTBN5, SLC2A11, RHBDL1, SGSM2, PIDD1, CCNO, BAIAP2L2, LYSMD4, ZMYND19, LENG8, GCNT2, TSNAXIP1, INO80C, SLC66A2, SFSWAP, CCDC157, MYO19, PNCK, DNAAF1, SLC25A42, CLK3, KMT5C, PPP1R16A, APBA3, PCSK7, FAM227A, TRPV1, CHTF18, UBXN11, DFFB, MAU2, MYO15B, CEP164, ACTG2, MAN2C1, S100A11, PAN2, MAMDC4, SRSF5, CREBZF, C21orf58, LMBR1L, TUBGCP6, CRH, OSBPL7, SLC19A3, CCDC154, RHPN1

Column: 41598_2021_95122_MOESM18_ESM.xlsx-Sheet1-gene
Caption: Supplementary Information 18
Genes (14): CLDN11, RERGL, ZEB2, TPM2, RGS5, HES4, FBLN1, FMOD, CFDP1, RAB41, POMP, EPS8, SERPINE2, FTL

Column: 41598_2021_95122_MOESM7_ESM.xlsx-BCOC03-gene
Caption: Supplementary Information 7
Genes (13): CABP2, BBLN, BCAT1, TMEM176B, ATP2B1, PCP4L1, GNG13, VSX1, DNER, SERPINF1, TRPM1, TAGLN3, ODF2L

Column: 41598_2021_95122_MOESM7_ESM.xlsx-BCOC06-gene
Caption: Supplementary Information 7
Genes (13): SELENOM, PCP2, GRM6, HPCA, MGARP, CPLX4, CPNE6, CABP5, KCNH6, VSTM2A, LMO4, DRC11, TTR

Column: 41598_2021_95122_MOESM7_ESM.xlsx-BCOC07-gene
Caption: Supplementary Information 7
Genes (6): DOK5, CSRP2, HPCA, LMO4, PCP2, CACNA2D3

Column: 41598_2021_95122_MOESM7_ESM.xlsx-BCOC10-gene
Caption: Supplementary Information 7
Genes (7): RASD1, STX18, FEZ2, DNER, MCUB, CAMK2N1, NSG1

Column: 41598_2021_95122_MOESM7_ESM.xlsx-BCOC12-gene
Caption: Supplementary Information 7
Genes (40): HMGN1, RTBDN, REEP6, CNGB1, MAP1B, GNAT1, TULP1, AIPL1, RP1, GNGT1, CNGA1, PDE6G, MPP4, ROM1, NRL, PRPH2, FAM161A, YBX3, MCUR1, RDH12, DEFB119, GUCA1A, PLEKHB1, GNB1, NR2E3, KCNV2, EPB41L2, ELOVL4, PDC, IMPG1, PDE6A, RHO, SAG, CLUL1, RCVRN, FAIM, RBP3, MFGE8, PRCD, FTH1

Column: 41598_2021_95122_MOESM7_ESM.xlsx-BCOC13-gene
Caption: Supplementary Information 7
Genes (5): CFH, SIX3, TTYH1, SPOCK3, NELL2

Column: 41598_2021_95122_MOESM7_ESM.xlsx-BCOF01-gene
Caption: Supplementary Information 7
Genes (20): CPLX3, CCNG2, GRIK1, PRKCB, HEBP1, UBA2, GSG1, SLC4A7, SCG2, PEA15, TAGLN2, SCD5, WFDC1, CCNI, DNAJA1, PSD3, SLC38A1, TAFA4, TULP1, NSG1

Column: 41598_2021_95122_MOESM7_ESM.xlsx-BCOF04-gene
Caption: Supplementary Information 7
Genes (12): POLR1D, THSD7A, NUP93, CPLX4, GRIK1, CHN1, DST, PCP4, GSG1, CELF4, SERPINF1, PSD3

Column: 41598_2021_95122_MOESM7_ESM.xlsx-BCOF08-gene
Caption: Supplementary Information 7
Genes (14): LRRC38, CRYAB, CPLX4, GRIK1, CRMP1, RBP3, STMN1, MEIS2, NRL, CELF4, DST, CADPS, TPH1, CABP5

Column: 41598_2021_95122_MOESM7_ESM.xlsx-BCOF09-gene
Caption: Supplementary Information 7
Genes (16): NSG1, CABP5, GUCY1A1, ALDOC, NTM, THSD7A, FAM3C, STMN1, RBP1, CALB1, SEMA3E, CADPS, TSPAN3, GUCY1B1, HPCA, TUBB2B

Column: 41598_2021_95122_MOESM7_ESM.xlsx-BCOF11-gene
Caption: Supplementary Information 7
Genes (8): ZFHX4, GABRG2, ESAM, OXR1, RCVRN, PCDH9, VSX1, TAGLN3

Column: 41598_2021_95122_MOESM7_ESM.xlsx-RBC02-gene
Caption: Supplementary Information 7
Genes (35): CST3, HHATL, TENT5A, CALM1, AP3S1, CLMB, CXCL14, TTC32, TRNP1, PROX1, PRKCA, CCDC136, RGS16, TMSB4X, TAX1BP1, OSBPL9, TMEM196, PCP2, KRT222, SERPINI1, H1-0, CALY, GNAO1, HSPB1, ITM2C, PLCD4, ECEL1, SNAP25, NIF3L1, AMIGO2, TTYH1, DRD4, GPR37, KIF21A, ISL1

Column: 41598_2021_95122_MOESM7_ESM.xlsx-RBC14-gene
Caption: Supplementary Information 7
Genes (38): PDE6G, PDE6A, SAG, RTBDN, RBP3, PLEKHB1, ROM1, NRL, GNAT1, CNGA1, AIPL1, MFGE8, IMPG1, CST3, FAM161A, PDC, GNB1, RP1, HMGN1, YBX3, GUCA1A, GNGT1, CLUL1, FAIM, TTC39C, REEP6, FTH1, PRPH2, RCVRN, NR2E3, KCNV2, CNGB1, NIF3L1, RDH12, DDC, MPP4, RHO, EPB41L2

Column: 41598_2021_95122_MOESM7_ESM.xlsx-RBC15-gene
Caption: Supplementary Information 7
Genes (48): DBI, PTGDS, COXFA4L2, CRYAB, DAPL1, SELENOP, APOE, JUNB, ID3, FTH1, TRDN, FXYD3, GPM6B, VIM, SPP1, MT1X, CLU, MT1E, WIF1, ACTB, NNAT, FRZB, RASD1, MT2A, FABP7, CRABP1, RHOC, CA2, MT1M, BTG2, MT1G, TF, PTN, DUSP1, ID2, RARRES2, ADIRF, GLUL, FOS, NDRG2, RGR, HES1, TSC22D4, GPX3, IER2, MT1F, RLBP1, DKK3

Column: 41598_2021_95122_MOESM6_ESM.xlsx-lm_cone-gene
Caption: Supplementary Information 6
Genes (12): HSPB1, PKM, UBC, ALDOC, TTR, HSPA8, PGK1, HSPA1A, PCP4, GPATCH1, VTN, CLTB

Column: 41598_2021_95122_MOESM6_ESM.xlsx-s_cone-gene
Caption: Supplementary Information 6
Genes (12): PRDX1, WDR47, RAB41, OPN1MW3, ALDOC, HSPA8, GPATCH1, GUCA1A, VTN, PDE6C, HSPA1A, CLTB

Column: 41598_2021_95122_MOESM5_ESM.xlsx-Sheet1-gene
Caption: Supplementary Information 5
Genes (39): AKAP12, CCL3L3, RPLP0, RPL31, IGFBP2, RHOB, ANKRD37, SMARCD3, PCP4, CALB1, CXCL8, ANGPTL4, SLN, CD9, CCL4L2, GPATCH1, HSPA1A, HSPB1, CPE, RPS29, IFITM2, TF, IFITM3, SCG3, BAALC, IL33R, DRD4, TTR, RPL38, TRH, PLIN2, RPL37A, CLTB, VTN, DIO2, FCGBP, CCL4, AMD1, MIF

Column: 41598_2021_95122_MOESM10_ESM.xlsx-Macula_-_Early_VS_Normal-Macula_retina_up-regulated_early_AMD_VS_normal
Caption: Supplementary Information 10
Genes (6): MME, SLFN13, SNCAIP, MYCN, CHSY3, LYPD1

Column: 41598_2021_95122_MOESM10_ESM.xlsx-Macula_-_Early_VS_Normal-Macula_retina_down-regulated_early_AMD_VS_normal
Caption: Supplementary Information 10
Genes (13): COL7A1, MST1, RAB41, GOLGA8A, CROCC, MATCAP1, LENG8, ZMYND19, AP1G2, TARBP1, AGER, COL4A3, LCNL1
